Source: Rummagene, which extracts columns of genes from supplementary tables. Genes are given as human symbols even where the study used another organism, and not in the table's order.

Genes (6): ATN1, ATXN1, ATXN3, ATXN7, CACNA1A, TBP
Column: jhd-10-jhd200445.nxml--Disease
Caption: disorder, most of which have not had somatic expansion of the repeat surveyed systematically (**Table 3**)  Animal models in other repeat disordersDRPLASCA1SCA2SCA3SCA6SCA7SCA17

Paper: PMC7990448
